Paper: PMC4973040
Source: Rummagene, which extracts columns of genes from supplementary tables. Genes are given as human symbols even where the study used another organism, and not in the table's order.

Column: 13148_2016_249_MOESM8_ESM.docx-0-Gene
Genes (7): AHRR CPOX F2RL3 GFI1 GPR15 PAICS PAK2
